Paper: PMC7844992
Source: Rummagene, which extracts columns of genes from supplementary tables. Genes are given as human symbols even where the study used another organism, and not in the table's order.

Column: 13578_2021_Article_538.nxml--Regulators
Caption: IRE**1**  The UPR regulators in CRC and their functions, targeting drugs, biomarkers and literaturesAREASK1ATF4ATF6CHOPEIF2ɑFOXOGRP78IRE1ɑJNKKEAP1MKK4NRF2PERKROSs/TAP73TRAF2VEGFAVEGFR2XBP1
Genes (14): MAPK8 HSPA5 DDIT3 MAP2K4 MAP3K5 EIF2AK3 VEGFA TRAF2 ATF4 ATF6 XBP1 KDR KEAP1 ROS1
